Paper: PMC11834492
Source: Rummagene, which extracts columns of genes from supplementary tables. Genes are given as human symbols even where the study used another organism, and not in the table's order.

Column: 40001_2025_Article_2370.nxml-Table_1-Gene
Genes (39): DFFB, PRF1, ARHGDIB, BIRC3, CASP6, BIRC2, ATM, CASP9, CASP7, BID, TP53, APAF1, CASP1, BAK1, CASP8, LMNB1, CASP3, TLN1, LMNB2, PRKCB, AKT1, ENDOG, CASP10, GZMB, CASP4, DIABLO, PRKCA, BCL2, LMNA, BAD, BIK, AIFM1, PARP1, BAX, XIAP, EIF2S1, STAT1, CASP2, DFFA
